Paper: PMC10248501
Gene lists read by software from the paper's tables and supplementary files (Rummagene). Names were converted to human gene symbols, whatever the organism studied; row order is not kept.

Column: Table_2.xlsx-Table_S4-Unnamed_12
Caption: Click here for additional data file
Genes (91): ADAM12, AKAP12, ANK2, ARHGEF7, ASB3, B3GALT1, BACH2, BCKDHB, BRWD1, C10orf90, CDH9, CDK14, CDK8, CHRDL2, COL23A1, COL4A1, COL4A3, COL5A3, CRISPLD2, CTBP2, CYLC2, DHX38, DMRTA1, DNAI4, DPH6, DTHD1, FBXO15, FHIT, FMN2, FMNL2, FUT2, GGT5, GRK3, HLF, HMGCLL1, HNRNPA3, IDE, IL7, IQCJ, IRX3, ITFG1, KHDRBS2, KLF13, LPIN1, LRRC4C, LUZP2, ME3, MFSD6, MYL10, N4BP1, NAV2, NCAM2, NEO1, NFIB, ONECUT1, ONECUT2, OR5H6, PASK, PLCXD2, PLD5, PMAIP1, POLD3, POSTN, PRDM16, PRKCA, PTPRN2, PTPRT, PTPRU, SALL3, SLC17A6, SNTG1, SNX19, SORCS1, SORCS2, SOX11, SOX17, TCERG1L, TFAP2C, TFIP11, TM9SF2, TMEM132D, TMEM132E, TMEM260, TOM1L1, TOP1MT, TRIML1, TTC32, USH1C, WNT2, ZDHHC7, ZNF326
